Paper: PMC11525934
Gene lists read by software from the paper's tables and supplementary files (Rummagene). Names were converted to human gene symbols, whatever the organism studied; row order is not kept.

Column: 41598_2024_77941_MOESM2_ESM.xlsx-Sheet1-Genes
Genes (265): ACTA2 ADAM28 AICDA AKNA ALCAM ANGPT2 ANXA2 ARHGAP25 BACH2 BCL6 BGN BLK BTLA BUD23 C3 C7 CADM1 CBLL1 CCL2 CCL21 CCNA2 CCNF CD101 CD160 CD180 CD19 CD1C CD2 CD22 CD226 CD244 CD27 CD274 CD28 CD38 CD40 CD40LG CD44 CD48 CD58 CD69 CD70 CD79B CDC25B CDK1 CDKN2D CDKN3 CFD CFI CLCN5 CLEC10A CLEC17A CLEC4A CLEC4C CLEC9A COMP CR2 CRMP1 CTHRC1 CTLA4 CX3CR1 CXCL1 CXCL12 CXCL14 CXCL2 CXCL3 CXCR3 CXCR5 CXCR6 CYBB DCN DNMT1 DPP4 EGFL6 ELN ENPP1 ENTPD1 EZH2 FASLG FCER1A FCRL1 FCRL2 FCRL3 FCRL4 FCRL5 FCRLA FLI1 FN1 GFI1 GNG7 GZMA GZMB GZMK H2AX HAVCR2 HDAC9 HFE HIF1A HLA-A HLA-B HLA-C HLA-DOB HLA-DPA1 HLA-DPB1 HLA-DQA1 HLA-DQA2 HLA-DQB1 HLA-DQB2 HLA-DQB3 HLA-DRA HLA-DRB1 HLA-DRB3 HLA-DRB4 HLA-DRB5 HLA-E HLA-F HLA-G HVCN1 ICAM1 ICOS ICOSLG ID2 IL33 IL3RA IL6 IL7 IL7R INHBA IRF1 IRF7 ISG15 ITGAM ITGAX ITGB7 JAK3 KLRD1 KLRG1 KLRK1 LAG3 LGALS9 LILRA2 LILRA4 LILRB4 LUM LY9 METTL1 METTL14 METTL16 METTL3 METTL5 MICAL3 MKI67 MMP1 MMP10 MMP11 MMP14 MMP19 MMP2 MMP3 MMP9 MS4A1 MYB MYC MYH11 MYH9 MYL6 NCF1 NECTIN3 NFATC1 NFATC3 NIBAN3 NOP2 NOTCH2 NRP1 NSUN2 NSUN3 NSUN4 NSUN5 NSUN6 NSUN7 OAS1 P2RY10 PDCD1 PDCD1LG2 PDGFA PDGFC PLN PNOC PRDM1 PRF1 PSMB8 PSMB9 RAMAC RASGRP2 RASL12 RBM15 RBM15B RNMT RRAS RRP8 RUBCN RUNX1 RUNX2 RUNX3 S1PR1 SELL SERPINE1 SIRPA SLAMF1 SLAMF6 SORBS2 SORL1 SOX5 SP100 SPIB STAP1 STAT1 STAT5A STAT5B SULF1 TAGAP TAGLN TAP1 TAP2 TBX21 TCF7 TCL1A TGFB1 THBD THBS2 TIGIT TLR9 TMIGD2 TNFRSF14 TNFRSF17 TNFRSF18 TNFRSF21 TNFRSF25 TNFRSF4 TNFRSF9 TNFSF14 TNFSF15 TNFSF18 TNFSF4 TNFSF8 TNFSF9 TPM1 TRDMT1 TRMT10B TRMT10C TRMT112 TRMT6 TRMT61A TRMT61B TXNIP VEGFA VIRMA VSIR WDR4 WTAP XCR1 ZC3H13 ZCCHC2 ZCCHC4 ZEB2

Column: 41598_2024_77941_MOESM3_ESM.xlsx-Sheet1-Marker
Genes (9): BUD23 CD19 CD68 CD8A ITGAX NSUN5 RNMT WTAP ZC3H13
